Gene lists read by software from the paper's tables and supplementary files (Rummagene). Names were converted to human gene symbols, whatever the organism studied; row order is not kept.

Genes (33): ADAMTS1, ADCY7, AKR1C3, CHST2, CNN2, ENPP4, FASLG, FOLR1, GK5, GOLGA8N, GZMB, HEG1, IL2RB, INSIG1, KLRB1, KLRD1, KLRF1, LOC400499, PPM1L, PRF1, PTGDR, PTPRO, RAB27B, RPS11, SDE2, SHKBP1, SMAD7, TBX21, TMEFF2, TMEM64, TMEM70, UBA1, YES1
Column: Table_6.DOCX-0-Unnamed_0
Caption: and controls were determined as those FDR < 0.05, FC > 1.2/FC < 0.8 (**Supplementary Table 6**)  Click here for additional data file

Paper: PMC8103546
